Paper: PMC9012649
Gene lists read by software from the paper's tables and supplementary files (Rummagene). Names were converted to human gene symbols, whatever the organism studied; row order is not kept.

Column: NP2022-5379876.nxml--Primers
Caption: The relative quantification was performed by the ΔΔCT method. Primer sequences are listed in **Table 1**  The primers used in qRT-PCRβ-actinPRS28RPS6RPS15ARPL7RPL9RPL31RPL14PABPC1PFDN5TNF
Genes (9): RPS6, RPL7, PFDN5, TNF, PABPC1, RPL14, RPL9, RPL31, RPS15A
